Paper: PMC8927668
Source: Rummagene, which extracts columns of genes from supplementary tables. Genes are given as human symbols even where the study used another organism, and not in the table's order.

Column: Data_Sheet_1.docx-13-Columns_2
Caption: used in this study. Details of the fungal plant pathogen cultures are shown in **Supplementary Table 1**  Click here for additional data file
Genes (19): CLIC1, PRB3, F7, WHR1, F12, ATP5PF, F5, HMX1, H1-0, F9, F11, HSPB8, F8, GPANK1, C6orf47, MSH5, F10, RLN2, BAG6
